Paper: PMC11789446
Source: Rummagene, which extracts columns of genes from supplementary tables. Genes are given as human symbols even where the study used another organism, and not in the table's order.

Column: IJC-156-1393.nxml-TABLE_2-Gene
Genes (30): ENDOV FANCI LAMC2 ZW10 PRC1 ITGB4 COL6A3 MCPH1 COL4A4 CDK18 SMAD6 ITGA10 ADAMTS14 FLNC RECQL5 COL1A2 SMAD4 POLL COL11A1 COL12A1 CHEK2 RRM2 XRCC1 DMBT1 EXO1 FAAP24 SMC2 ACVR1C RECQL SHCBP1

Column: IJC-156-1393-s002.xlsx-3A_Missense-Unnamed_1
Genes (150): MYO18A SC5D NXPE3 HAL MYH6 ADAMTS14 PTPN11 STAB1 CLPB COL11A1 AQR RPS10 LRBA RSF1 PBLD SHC4 PPFIA4 TGM5 RNF121 KCNH6 PKHD1 SLC6A18 ABCC6 OTOF TPGS2 TMEM25 RECQL5 EZR KIT AQP7 SENP6 CACNA2D3 ABCD4 LAMC2 TMEM38A TMOD2 PDE12 MYH7 ADCY1 PCDHGC5 TBC1D9B GPRC5C FBN2 SLC9A3 ZNFX1 ITGB4 APLP1 FAAP24 RBM20 SESN1 MOV10L1 ARNT2 MED12L DNAH3 WDR19 LRFN1 MED13L UTP20 NRXN2 CNGA1 COL1A2 UNC13A PRDM10 SRGAP3 SLC7A8 EDN1 TGFBI SMC1B POLL TTC21B ZHX1 CDK5RAP1 MEGF10 HOXB5 ABCD2 KIF16B SDS ECHDC1 COL4A4 ECE1 SH3TC2 TUBG2 AMPH PRC1 PKN3 GBGT1 KRT6B GLI2 PALD1 PIGS SLC26A2 TCTN3 NRDE2 ACOT11 BRPF3 ACVR1C TARS2 FBN3 CPXM2 ZW10 GRIK4 COL12A1 AMOTL2 FLNC ABCA12 MOGS FHOD1 TRAK1 NAT10 PDPR FOXN1 TRPS1 LRP2 SMC2 SLC11A1 AAMP DNAH2 PLCL1 CGN PROS1 ATP10D ANO1 MYO1E COL6A3 SRCAP TEX14 AAAS PRSS16 PMP22 CCNJ RRM2 KIF3C RTKN LRRK2 ABCC10 KDM8 EPB41 TIMMDC1 NOL4 BEST3 SEC24A RNF213 BTBD9 EYA4 ARPC1B DMBT1 SEMA3D XRCC1 AHR CHEK2

Column: IJC-156-1393-s002.xlsx-3B_STOP-Unnamed_1
Genes (18): ANXA9 PNLIPRP1 LAP3 BEND4 MPP3 FANCI ENDOV ZMYND15 ALDH16A1 RECQL ANKRD53 GCFC2 SHCBP1 EXO1 THUMPD2 CELA3A DMBT1 LGALS3BP

Column: IJC-156-1393-s002.xlsx-3C_Splice-Unnamed_1
Genes (12): ARNT MPG DNAH14 CDK18 NOMO1 CERK FAM177A1 ZNF347 SRBD1 SEC23IP TTLL5 ITGA10

Column: IJC-156-1393-s002.xlsx-3C_Splice-Unnamed_7
Genes (13): CIMIP2A FAM177A1 ARNT TTLL5 NOMO1 CERK ITGA10 SRBD1 DNAH14 MPG ZNF347 SEC23IP CDK18

Column: IJC-156-1393-s002.xlsx-3D_Frameshift-Unnamed_1
Genes (21): SMAD4 CAT AGTPBP1 SMAD6 ESPN INSC FNDC8 GPBAR1 OPTN ADAMTS10 WDR41 LRWD1 MCPH1 PDIA2 PIWIL3 FARP2 TMPRSS9 SHC2 ABCC4 CCDC68 DNAH17
